Gene lists read by software from the paper's tables and supplementary files (Rummagene). Names were converted to human gene symbols, whatever the organism studied; row order is not kept.

Genes (211): ADAR AGO1 AGO2 AGO3 AKAP8 ALYREF ATXN2 ATXN2L BCLAF1 CAPRIN1 CASC3 CCAR2 CDC5L CELF1 CELF2 CENPV CHTOP CIRBP DDX1 DDX17 DDX3X DDX5 DDX6 DHX30 DHX36 DHX57 DHX9 EFTUD2 EIF4A3 EIF4ENIF1 ELAVL1 ELAVL2 ELAVL3 ELAVL4 ERH EWSR1 FAM120A FAM120C FBL FMR1 FUBP3 FUS FXR1 FXR2 FYTTD1 G3BP1 G3BP2 GAR1 GEMIN2 H1-10 HNRNPA0 HNRNPA2B1 HNRNPA3 HNRNPAB HNRNPC HNRNPD HNRNPDL HNRNPH1 HNRNPH3 HNRNPK HNRNPL HNRNPM HNRNPR HNRNPU HNRNPUL1 HP1BP3 IGF2BP1 IGF2BP2 IGF2BP3 ILF2 ILF3 KHDRBS1 LARP1 LARP4 LARP4B LIN28A LSM12 LSM14A LSM14B MAGED1 MATR3 MDK MEX3A MSI1 MSI2 NCBP1 NCBP2 NCCRP1 NONO NOVA1 NUCLEOLIN NUFIP2 PABPC4 PABPN1 PAIP1 PCBP2 PGAM5 PNN POLDIP3 PRKRA PRPF19 PRPF8 PRRC2A PRRC2C PSPC1 PTBP1 PTBP2 PUM1 PURA PURB PYM1 QKI RALY RBM14 RBM39 RBMX RPL10 RPL17 RPL22 RPL23A RPL24 RPL26 RPL27A RPL31 RPL35 RPL36AL RPL9 RPS10 RPS11 RPS12 RPS13 RPS14 RPS15A RPS16 RPS17 RPS18 RPS19 RPS2 RPS20 RPS23 RPS24 RPS25 RPS28 RPS29 RPS3 RPS3A RPS4X RPS4Y1 RPS5 RPS6 RPS7 RPS8 RPS9 RTCB RTRAF S100A8 SAFB SAP18 SBSN SF3B2 SFPQ SMN1 SNRNP200 SNRNP40 SNRNP70 SNRPA SNRPA1 SNRPB2 SNRPC SNRPD1 SNRPD2 SNRPD3 SOX2 SRP14 SRRM2 SRRT SRSF1 SRSF10 SRSF3 SRSF5 SRSF6 SRSF7 SRSF9 STAU1 STAU2 STRBP SUGP2 SYNCRIP TARDBP TDRD3 TFAM THRAP3 TNRC6B TNRC6C TOP1 TRA2B TSLIG3A U2AF1 UBA52 UPF1 USP10 XRN2 YBX1 YTHDF2 YTHDF3 ZCCHC3 ZFR ZNF22 ZNF346 ZNF48 ZNF787
Column: 401_2019_1998_MOESM3_ESM.xlsx-enriched_compared_to_untarg_con-Unnamed_6
Caption: Online Resource 3: Supplementary Table 1. List of detected WT and P525L FUS protein interactors in LL iPSC-derived neurons. The table summarizes the list of FUS interactors determined as protein enriched in either WT or P525L samples compared to the parental untargeted controls, which contained potential contaminants. Proteins are listed in descending order according to fold difference. (XLSX 53 kb)

Genes (189): ADAR AGO1 AGO2 AGO3 AKAP8 ALYREF ARG1 ATXN2 BCLAF1 CAPRIN1 CASC3 CCAR2 CELF1 CELF2 CENPV CHTOP CIRBP DDX1 DDX17 DDX5 DDX6 DHX30 DHX36 DHX9 EFTUD2 EIF4A3 ELAVL1 ELAVL2 ELAVL3 ELAVL4 FAM120A FAM120C FBL FMR1 FUBP3 FUS FXR1 FXR2 G3BP2 GAR1 GEMIN2 GSDMA H1-10 HNRNPA0 HNRNPA2B1 HNRNPA3 HNRNPAB HNRNPC HNRNPD HNRNPDL HNRNPH1 HNRNPH3 HNRNPK HNRNPL HNRNPM HNRNPR HNRNPU HNRNPUL1 HP1BP3 IGF2BP1 IGF2BP2 IGF2BP3 ILF2 ILF3 KHDRBS1 KPLCE KPRP LARP1 LARP4B LSM12 LSM14A LSM14B MATR3 MEX3A MSI1 MSI2 NCBP1 NCBP2 NONO NOVA1 NTN1 PABPC4 PABPN1 PGAM5 PNN POLDIP3 PRKRA PRPF19 PRPF8 PRRC2A PRRC2C PTBP1 PTBP2 PUM1 PURA PURB PYM1 QKI RALY RBM14 RBM3 RBM39 RBMX RNASE7 RPL14 RPL17 RPL23A RPL24 RPL26 RPL27A RPL31 RPL35 RPL36AL RPL7 RPS10 RPS11 RPS12 RPS13 RPS14 RPS15A RPS16 RPS17 RPS18 RPS19 RPS2 RPS20 RPS23 RPS24 RPS25 RPS28 RPS29 RPS3 RPS3A RPS4X RPS4Y1 RPS5 RPS6 RPS7 RPS8 RPS9 RTCB RTRAF S100A8 SAFB SBSN SFPQ SMN1 SNRNP200 SNRNP70 SNRPA SNRPA1 SNRPC SNRPD1 SNRPD2 SNRPD3 SOX2 SRP14 SRRM2 SRSF10 SRSF3 SRSF7 SRSF9 STAU1 STAU2 STRBP SUGP2 SYNCRIP TARDBP TDRD3 TGM3 THRAP3 TNRC6B TNRC6C TOP1 TRA2B TSLIG3A U2AF1 UPF1 USP10 YBX1 YTHDF2 YTHDF3 ZCCHC3 ZFR ZNF219 ZNF22 ZNF346 ZNF48 ZNF787
Column: 401_2019_1998_MOESM3_ESM.xlsx-enriched_compared_to_untarg_con-Unnamed_15

Genes (5): EWSR1 FUS HNRNPA1 HNRNPA2B1 TAF15
Column: 401_2019_1998_MOESM5_ESM.xlsx-P525L_vs_WT-genesymbol; 401_2019_1998_MOESM5_ESM.xlsx-P525L_vs_WT-ensemblname
Caption: Online Resource 5: Supplementary Table 3. Investigated RNA-binding proteins are not differentially expressed. The list represents all the transcripts of interest detected by RNA profiling in SL P525L neurons versus SL WT neurons. Log2FoldChange shows no significant difference in gene expression. (XLSX 9 kb)

Paper: PMC6570784
